Paper: PMC9097451
Source: Rummagene, which extracts columns of genes from supplementary tables. Genes are given as human symbols even where the study used another organism, and not in the table's order.

Column: Table_1.docx-4-Primer_name
Caption: Click here for additional data file
Genes (11): FOXD1, FOXP3, IFNGR2, IL2, KIR3DL1, KLF2, KLRB1, LILRB1, PRDM1, ROMO1, TOX
